Paper: PMC3762297
Gene lists read by software from the paper's tables and supplementary files (Rummagene). Names were converted to human gene symbols, whatever the organism studied; row order is not kept.

Column: ooomb4-21-66.pdf-0-Unnamed_0
Genes (5): IL10, IL6, CALCA, CCL2, TNF
